Paper: PMC5503834
Gene lists read by software from the paper's tables and supplementary files (Rummagene). Names were converted to human gene symbols, whatever the organism studied; row order is not kept.

Column: main.nxml--Enzyme
Caption: values. The levels of enzyme activity of GAA in FIA-MS/MS and LC-MS/MS were comparable (**Table 2**)  The enzyme activity in DBS of a healthy individual with its analytical rangeGAAFIA-MS/MSLC-MS/MSGLAIDUAABGASMGALC
Genes (6): GLA GAA GALC A1BG IDUA SMPD1
